Paper: PMC12284117
Source: Rummagene, which extracts columns of genes from supplementary tables. Genes are given as human symbols even where the study used another organism, and not in the table's order.

Column: 41598_2025_12206_MOESM1_ESM.xlsx-GSE110811_diff-gene
Genes (1127): A2M, ACACB, ACD, ACLY, ACSBG2, ACSM1, ADAM20, ADAMTSL2, ADAMTSL3, ADAP2, ADCY3, ADCY8, ADD2, ADD3, ADGRD1, ADGRL2, ADPRM, AEN, AFAP1, AGER, AHCY, AHCYL2, AHR, AK9, AKAP11, AKAP13, AKAP19, ALK, ALYREF, AMN1, AMOT, ANAPC11, ANGPTL1, ANKMY1, ANKRD18A, ANKRD39, ANKRD42, ANXA13, APH1A, APH1B, APLNR, APLP1, AQP12B, AQP3, ARF3, ARF6, ARHGAP10, ARHGAP11B, ARHGAP12, ARHGAP28, ARHGAP33, ARHGAP4, ARL3, ARL4A, ARL4C, ARL6IP5, ARLN, ARMC1, ARMC10, ARNT, ARRDC2, ARSG, ARVCF, ASAH1, ASAH2, ASB1, ASF1B, ASIC1, ASIC2, ASPHD1, ASS1, ASTL, ATG16L2, ATG2B, ATIC, ATP5MJ, ATR, AURKA, AURKB, AWAT1, BABAM1, BAG4, BAX, BBOF1, BBS12, BBS5, BBS9, BBX, BCL10, BDKRB1, BIRC5, BLNK, BLTP1, BLVRB, BLZF1, BPNT2, BRINP1, BRWD1, BSN, BUD13, BYSL, C11orf24, C11orf68, C16orf95, C17orf67, C1orf162, C1orf226, C2CD4A, C3, C4orf46, C7orf57, C8orf48, CA13, CABLES2, CABP4, CABYR, CACFD1, CADM1, CALB2, CALY, CAMK1, CAMK2D, CAMP, CAPRIN2, CAPS2, CARMIL1, CBX5, CCBE1, CCDC107, CCDC141, CCDC146, CCDC183, CCDC186, CCDC24, CCDC33, CCDC39, CCDC50, CCDC7, CCDC77, CCDC81, CCDC87, CCDC88B, CCDC91, CCL3, CCNB3, CCNF, CCNJL, CD19, CD300E, CD47, CDAN1, CDC20, CDC25A, CDC25B, CDC25C, CDC42SE1, CDC42SE2, CDC45, CDC6, CDC7, CDCA5, CDCA8, CDHR5, CDK2, CDKAL1, CDKN2A, CDT1, CENPA, CENPI, CENPL, CENPM, CEP104, CEP112, CEP131, CEP152, CEP19, CEP72, CEP85L, CFAP20DC, CFAP210, CFAP263, CFAP36, CFAP43, CFAP69, CHMP1A, CHST12, CHST14, CIB2, CIMIP5, CIMIP6, CKS1B, CLCF1, CLDN18, CLDND1, CLHC1, CLIC1, CLK2, CLK4, CLRN2, CLUL1, CNGA3, CNIH1, CNN2, CNTN3, CNTNAP3B, COG6, COLGALT1, COMMD4, COX11, CP, CPA6, CPAP, CPM, CPNE8, CREB3L4, CRIM1, CRISP2, CSPP1, CTPS1, CUL5, CUL7, CWC25, CXCL14, CXCR4, CXXC1, CYBC1, CYSLTR1, CYTH4, DAPL1, DAXX, DAZAP1, DBN1, DBNDD1, DBX1, DCAF12, DCAF6, DCHS1, DDAH1, DDAH2, DDIT3, DDTL, DDX39A, DDX41, DEK, DENND2A, DHFR, DHTKD1, DIMT1, DISP1, DKK3, DMTN, DNAAF11, DNAI4, DNAI7, DNASE1L1, DNMT3L, DOCK10, DPP4, DPRX, DPY19L2, DPYSL3, DPYSL5, DRAP1, DSP, DTD2, DTWD2, DTX2, DUSP14, DUSP7, DUSP9, DXO, DYDC1, DYM, DYNC2I2, DYRK3, E2F1, E2F3, E2F7, EBF4, EBNA1BP2, ECHDC3, ECRG4, EDA2R, EEF1A1, EEF1AKMT1, EEF1G, EEF2, EEF2K, EFCAB12, EFCAB6, EFS, EGFR, EGLN1, EGR1, EHF, EIF4EBP1, ELMOD1, ELSPBP1, EMC1, EME1, EMILIN3, EML2, ENDOG, ENTPD8, EOGT, EPAS1, EPS8, EREG, ERLIN1, ERMP1, ERO1B, ESPL1, ESRRB, ESS2, ETFRF1, EXO5, EXOC6B, EXOSC5, EXOSC6, EYA2, EYA3, EZH2, EZR, FAAH, FAAH2, FABP12, FADS1, FAIM, FAM229A, FAT2, FBL, FBLN5, FBLN7, FBXL13, FBXL22, FBXL3, FBXO15, FBXO16, FBXO3, FBXO32, FBXO33, FBXO36, FBXO43, FBXO9, FBXW10, FEM1B, FEN1, FETUB, FGF1, FGF10, FIBP, FIGNL1, FJX1, FLG, FMN2, FOXM1, FOXRED1, FPGS, FPGT-TNNI3K, FREM1, FRMD4B, FRZB, FSIP2, FUZ, FXN, FXYD5, FYB1, FZD2, GAGE13, GAL3ST4, GALNT12, GALNT3, GATAD1, GCC1, GDAP1L1, GDF1, GHRHR, GID8, GIGYF1, GIN1, GINS3, GIT1, GIT2, GLDC, GLIPR1L2, GLRX2, GLS, GMEB2, GMIP, GNL1, GOLM2, GPATCH2, GPR137B, GPR155, GPR161, GPR171, GPR173, GPR183, GPR22, GPR27, GPR39, GPR62, GPR65, GPS2, GPT2, GRAMD1A, GRB10, GREB1L, GREP1, GRHPR, GRIP2, GRK5, GRK6, GSAP, GSG1L, GSKIP, GSTM3, GSTP1, GSTT2B, GTSE1, HADH, HAPLN3, HCAR2, HCN3, HDAC1, HERC3, HERC6, HES6, HEXIM1, HHATL, HID1, HIRIP3, HMGA1, HMOX2, HNMT, HOMER2, HOOK1, HOXA3, HOXB3, HSPA1A, HSPA1B, HSPA1L, HSPA2, HSPG2, HTATSF1, HTN3, HTRA1, HUS1, HYAL2, IDE, IFT38, IFT46, IFT74, IFT88, IGF2BP1, IGF2BP2, IGFL4, IHH, IHO1, IL17C, IL18, IL20RB, IL36RN, IMPA2, INCENP, INTS10, INTU, IQGAP3, IRAG2, IRAK4, IRF2BP2, ISL1, ISL2, ISYNA1, ITM2B, ITPKA, ITSN1, JAG1, JMJD1C, JPH1, JUND, KATNA1, KATNAL2, KATNB1, KBTBD3, KCNIP1, KCTD15, KCTD17, KDM1B, KDM5B, KDR, KHDC1, KHK, KIAA0825, KIAA1549L, KIAA1755, KIAA2013, KIF12, KIF18B, KIF21A, KIF22, KIF3A, KIFAP3, KIFC1, KIRREL3, KLF11, KLHDC4, KLHDC8B, KPNB1, KRAS, KRT6B, KRT72, KRTAP15-1, KRTAP19-2, KRTAP19-3, KRTAP4-1, KRTAP4-7, KRTAP9-1, LAIR2, LAMP3, LAMTOR4, LAPTM4B, LCA5, LCN1, LCN12, LDAF1, LDLRAD1, LDLRAD3, LEMD2, LGR4, LIFR, LIMCH1, LINGO2, LMLN, LMNB2, LMNTD1, LOXL4, LPAR2, LPL, LPO, LRFN2, LRFN4, LRP2, LRP2BP, LRRC19, LRRC26, LRRC39, LRRC49, LRRC71, LRRK2, LRRTM4, LTBP4, LTF, LYRM7, LZTFL1, MAB21L2, MAD1L1, MAD2L2, MAEA, MAFG, MAML2, MANSC4, MAP3K19, MAP3K21, MAP4K4, MARCHF11, MARCKSL1, MAS1L, MAZ, MBNL1, MBOAT7, MCHR1, MCM2, MCM3, MCM4, MCM5, MCM7, MCTS1, MCU, MCUB, MDGA2, MEA1, MEDAG, METTL25, METTL2A, MEX3A, MEX3B, MFN1, MFSD1, MILR1, MIP, MLX, MMAA, MOCS2, MON2, MPC1, MPV17L, MRPL14, MRPL2, MRPL28, MRPL34, MRPL52, MRPL53, MRPS18A, MRPS34, MRPS7, MSS51, MT1F, MT1G, MT1M, MTG1, MTMR12, MTTP, MTUS2, MXRA8, MYBL2, MYO16, MYRIP, NAA80, NABP2, NANOS1, NAP1L3, NARF, NAT1, NCKAP1, NCKIPSD, NDFIP2, NDOR1, NEBL, NECTIN2, NEIL3, NELFE, NES, NFRKB, NFU1, NHP2, NISCH, NKD1, NKX2-3, NLGN1, NME7, NMNAT1, NOS1AP, NOSIP, NOVA1, NPAP1, NPFF, NPNT, NPPC, NPR3, NPRL2, NR2C2AP, NRAS, NRG4, NRL, NRM, NRSN2, NSD2, NSMF, NT5DC2, NT5DC3, NUBP1, NUCLEOLIN, NUDT21, NUMA1, NUMBL, NUP210, NUP50, NYNRIN, OBSL1, ODF4, OLFM1, OMG, ORAI1, OSBPL1A, OSBPL5, OSTN, OTOP3, OVCH2, P3H3, PAG1, PAGR1, PALM2AKAP2, PAM, PANK4, PANX3, PAQR8, PARD6G, PATJ, PAX5, PAX6, PBX1, PBX2, PCARE, PCDH15, PCDH18, PCDH9, PCED1A, PCGF1, PCGF5, PCMTD2, PCP4, PDE7B, PDE8B, PDGFC, PDLIM5, PDZRN3, PEBP1, PELI1, PFAS, PFDN2, PGCKA1, PGM2, PGM2L1, PHF2, PHLPP2, PHYHIPL, PIDD1, PIH1D1, PIH1D2, PIM1, PIP4P2, PKHD1, PKN1, PKN3, PLAAT1, PLD2, PLK1, PLK2, PLPPR1, PLTP, PLVAP, PLXDC2, PLXND1, PMAIP1, PML, PMPCA, PNMA1, PNMA2, POC1A, POC5, POGLUT2, POLR3B, POMK, POU2AF3, POU2F2, PPARA, PPAT, PPDPF, PPIA, PPIF, PPIL6, PPOX, PRAMEF11, PRC1, PRDM8, PRDX5, PRELID3A, PRELP, PRICKLE2, PRKCSH, PRNP, PRR23B, PSD, PTAR1, PTBP1, PTDSS2, PTEN, PTK7, PTTG1, PUM3, PWWP3A, PYM1, QPRT, QSOX2, RAB3IP, RAD51AP2, RAD54B, RAD54L, RADX, RAI14, RALYL, RAPGEF2, RAPGEF5, RASA3, RASSF3, RBFA, RBM42, RBM45, RCAN2, RCC2, RCCD1, RCOR1, RDH8, RDM1, REC8, REST, RFFL, RFTN2, RGP1, RGPD4, RGPD6, RGS3, RHO, RHOJ, RHOV, RIC8B, RIIAD1, RIMBP3B, RIMOC1, RING1, RNASEH1, RND2, RNF113A, RNF113B, RNF14, RNF144B, RNF150, RORB, RPAP2, RPL10, RPL18, RPL18A, RPL28, RPL35, RPL39L, RPL7L1, RPP21, RPP25, RPS18, RPS3, RPS6, RPS9, RRM1, RRM2, RRM2B, RSPH3, RTL5, RUNX2, RWDD1, S100G, S1PR4, SAE1, SAFB, SAG, SALL1, SAMD1, SAMD11, SAMD15, SAMD5, SAMD8, SATB1, SCAPER, SCD, SCG2, SCRIB, SDK1, SEC16B, SEC22B, SEC62, SECISBP2L, SEL1L3, SELENOH, SELENOK, SENP2, SEPTIN9, SERP1, SF1, SGMS1, SH2D3C, SH3BGRL3, SH3D19, SHB, SHCBP1, SHKBP1, SHROOM2, SIGLEC14, SIGLEC5, SIGLEC9, SKIC2, SLBP, SLC2A4RG, SLC35F6, SLC61A1, SMC1A, SMS, SNRK, SNRNP48, SNRPA, SNRPB, SNX22, SNX30, SNX5, SPAG4, SPART, SPATA13, SPATA17, SPATA31G1, SPATA4, SPATA7, SPATC1, SPCS2, SPECC1, SPEF2, SPN, SPOPL, SPRN, SPRR2A, SPRY2, SPSB2, SPSB4, SRGAP1, SRGAP2, SRM, SRSF7, SS18L1, SSMEM1, SSRP1, STAG3, STAM2, STK26, STK3, STK4, STKLD1, STPG2, STRA6, STXBP5, SUCO, SV2A, SV2B, SWI5, SWT1, SYCE2, SYK, SYNPO, SYT1, SYT5, TAB3, TACO1, TAL2, TAX1BP1, TBPL2, TCEAL5, TCEAL6, TCF15, TCF19, TCOF1, TCP11L1, TCP11L2, TCTA, TCTN1, TDRD7, TEKT3, TEX14, TEX2, TEX47, TFAP2B, TFCP2, THBS2, THBS4, THNSL2, THOP1, THRSP, THUMPD1, TIAM2, TICAM1, TIGD3, TIMP2, TJP3, TKT, TM4SF18, TM9SF1, TMBIM4, TMED1, TMED3, TMEM106B, TMEM141, TMEM14A, TMEM14C, TMEM170B, TMEM18, TMEM198, TMEM215, TMEM220, TMEM225, TMEM232, TMEM38A, TMEM39A, TMEM39B, TMEM44, TMEM47, TMEM67, TMEM98, TMT1A, TMTC3, TNPO1, TNRC18, TOP3A, TP53I11, TP53I13, TP73, TPD52L2, TPM4, TRABD, TRAF3IP2, TRAM2, TRIM25, TRIM26, TRIM28, TRIM36, TRIM5, TRIM59, TRIM65, TRMT2B, TRNAU1AP, TROAP, TSACC, TSC1, TSEN15, TSPAN14, TSPAN18, TSPAN9, TTC1, TTC14, TTC23, TTC31, TTC33, TTC39C, TXLNB, TYMS, TYSND1, UAP1L1, UBA3, UBE2I, UBE2Q2, UBE2S, UBN2, UBR7, UBXN1, UBXN4, UCHL1, UCK1, UCK2, UEVLD, UGCG, UGP2, UHRF1, UNC13C, UNC13D, UNG, UPK1A, UQCRC1, UQCRH, USF3, USO1, USP15, USP32, USP49, USP50, VCPIP1, VGLL4, VMA12, VMA21, VN1R5, VNN2, VPS37A, VSTM1, VSTM2B, VSTM2L, VSX2, VWA8, WARS1, WBP2, WDHD1, WDR20, WDR7, WDR74, WDR77, WFDC10B, WNK4, WSCD1, XBP1, XPO5, XRCC1, XRCC6, YBX3, YLPM1, ZBTB12, ZBTB24, ZBTB42, ZBTB8B, ZBTB9, ZC3H15, ZC3H6, ZFP37, ZNF174, ZNF202, ZNF212, ZNF215, ZNF219, ZNF23, ZNF233, ZNF317, ZNF367, ZNF37A, ZNF385B, ZNF404, ZNF41, ZNF416, ZNF417, ZNF43, ZNF473, ZNF500, ZNF536, ZNF596, ZNF613, ZNF660, ZNF687, ZNF714, ZNF780B, ZNF878, ZNF879, ZPBP, ZPLD1, ZPR1, ZSCAN25, ZWINT
